Source: Rummagene, which extracts columns of genes from supplementary tables. Genes are given as human symbols even where the study used another organism, and not in the table's order.

Genes (13): CD3D, FOXI3, HTT, IL2RG, MAGT1, PAX1, POLD1, PTCRA, RAG1, RAG2, SASH3, TRIM37, WAS
Column: JEM_20230892.nxml-Table_3-Gene_defect

Paper: PMC11338284
